Paper: PMC8798378
Source: Rummagene, which extracts columns of genes from supplementary tables. Genes are given as human symbols even where the study used another organism, and not in the table's order.

Column: tcr-09-12-7605.nxml--Models
Caption: showed that the two models were significant in projecting OS of patients with AML (**Table 6**)  Two prediction models were constructed for indicating the prognosis of AMLOS correlationITGA4VCAM1ConstantPrognostic differentiationSDC1NTNG1CLDN14NRCAM
Genes (6): CLDN14 ITGA4 NRCAM NTNG1 SDC1 VCAM1
